Source: Rummagene, which extracts columns of genes from supplementary tables. Genes are given as human symbols even where the study used another organism, and not in the table's order.

Genes (1037): ABCG1, ABLIM1, ACKR3, ACSL1, ACTA2, ADAM9, ADAMTS1, ADAMTS8, ADAMTS9, ADARB1, ADCY5, ADGRA2, ADGRF1, ADGRG1, ADRA2C, AFAP1L1, AFF1, AGA, AGFG2, AHNAK, AHRR, AJAP1, AJUBA, AKAP13, AKNA, AKR1B10, AKR1C1, AKR1C2, AKTIP, ALCAM, ALDH1A1, ALDH3A1, ALDH3A2, ALDOC, ALOX5, ALPK2, AMBP, AMIGO2, AMOT, ANK3, ANKRD18A, ANKRD37, ANO4, ANXA4, AP3S1, APBA1, APCDD1, APOBEC2, APOBEC3B, AREG, ARHGAP23, ARHGAP24, ARHGAP26, ARHGAP29, ARHGDIB, ARHGEF9, ARL4C, ARL6IP5, ARLN, ARMC12, ARMC8, ARRDC1, ARRDC2, ARRDC4, ASNS, ASXL2, ATAD2, ATF3, ATF6, ATP11B, ATP13A2, ATP1A1, ATP8A2, AUNIP, BACE1, BAG5, BAIAP2L2, BBS12, BCAM, BCAP29, BCAR3, BCL11A, BCL6, BID, BIRC3, BMPR1B, BNC2, BNIP3, BNIP3L, BRWD1, BTG2, C1QTNF1, C1S, C1orf116, C1orf226, C3orf52, C3orf70, C5, C6orf89, CA12, CA5B, CABP7, CACNA1G, CADPS2, CALB1, CALCB, CALD1, CALM1, CALR, CAMK2D, CAP1, CAPG, CAPN2, CARD10, CASP8, CAST, CCDC146, CCDC6, CCDC61, CCN2, CCNB1IP1, CCND2, CCNYL1, CD1D, CD44, CD47, CD52, CD79B, CD99, CDADC1, CDCA7, CDH11, CDH16, CDH6, CDK18, CDKL1, CDKN1C, CEBPD, CELF2, CELF4, CENPV, CEP70, CERS6, CES2, CHAF1A, CHN2, CIAO2B, CLCN4, CLDN11, CLDN16, CLIC3, CLIC4, CLN5, CLPTM1L, CNIH4, CNKSR3, CNR1, CNTN1, CNTN3, COBL, COCH, COL12A1, COL18A1, COL23A1, COL27A1, COL3A1, COL4A3, COL4A4, COL9A3, CORO2A, CORO2B, COX18, COX20, CPEB2, CPEB4, CPNE4, CPZ, CR2, CRADD, CREB3L2, CRLF1, CSRNP1, CST1, CST2, CST3, CST4, CTDSPL, CTNNA2, CTSD, CX3CL1, CXCL1, CXCR4, CXXC5, CYLD, CYP3A5, CYREN, CYRIA, CYSTM1, CYTH3, DAB2, DAPK1, DAPL1, DCAF8, DCBLD1, DCBLD2, DCLK2, DDIT4, DDR1, DDX47, DDX52, DDX54, DEGS1, DEPTOR, DIP2C, DIPK1A, DIRAS2, DLX1, DLX2, DMD, DMRT1, DNAJB4, DNAJC1, DNAJC15, DNAJC3, DNER, DNMT3A, DOK5, DOK7, DUSP1, DYNC1I1, DYNC2I1, EDN1, EDN2, EEF2K, EFEMP1, EFNB2, EGFLAM, EGR1, ELF3, ELL2, ELOVL2, EMC7, EMX1, ENAH, ENC1, ENPP1, EPB41L4B, EPCAM, EPHB1, EPHX1, EPN3, EPS15, EPS8, EPS8L2, ERBB2, ERBB4, ERFE, ERN1, ERO1B, ERP44, ERRFI1, ESYT2, ETNK2, ETV6, EVA1A, EVA1C, EZR, F3, F8, FADS1, FAIM, FAM110B, FAM111A, FAM114A1, FAM171A1, FAM174A, FAM199X, FARP1, FAT4, FAXDC2, FBLN5, FBN1, FBN2, FGD4, FGF9, FGFBP1, FGFR2, FHL2, FHL3, FKBP5, FLRT2, FLRT3, FMN1, FMO5, FN1, FNDC3B, FNIP2, FOS, FOSL1, FOXD1, FOXF2, FOXJ2, FOXO1, FRK, FRMD3, FRMD4A, FRY, FSTL3, FTH1, FXYD2, FZD2, FZD5, G0S2, G6PD, GAA, GADD45B, GALK2, GAS2, GCNT3, GDA, GDAP1, GET1, GGCX, GHR, GINS4, GJA1, GJC1, GLDC, GLI2, GLI3, GLRX, GLUL, GNAS, GPC1, GPC5, GPM6A, GPNMB, GPR155, GPR160, GPR161, GPR37, GPR39, GPRC5A, GREB1, GREM1, GREM2, GRK4, GSAP, GSG1, HACD1, HADHB, HBEGF, HCFC2, HDAC9, HELZ2, HERC5, HERC6, HES4, HEY1, HHIP, HHLA1, HIPK3, HK2, HKDC1, HMGA2, HMGN5, HOXA3, HPGD, HRCT1, HRH1, HSD11B2, HSP90B1, HSPA4, HSPB1, ID2, ID3, IDH3A, IDS, IER5, IER5L, IFI44L, IFIT1, IFIT2, IFIT3, IFNGR1, IFT70A, IGF1R, IGFBP1, IGFBP3, IGFBP5, IGFBP7, IGFL1, IGFN1, IL10RB, IL15, IL17RD, IL18, IL1R1, IL1R2, IMPA2, INAVA, INHBE, INPP4B, INPP5F, IRF2BP2, IRF2BPL, IRS1, IRS2, IRX3, ISM1, ISM2, ITGA10, ITGA4, ITGA9, ITGB1, ITGB1BP1, ITM2C, ITPK1, ITPRIP, IVNS1ABP, JAG1, JAK1, JARID2, JUN, KANK2, KAT2B, KCMF1, KCNB1, KCNE3, KCNG1, KCNIP1, KCNJ16, KCNJ4, KCNJ8, KCNMA1, KCTD1, KCTD15, KCTD3, KDELR3, KDM1B, KDM3A, KDM5A, KHDC1L, KIAA1217, KIAA1549, KIRREL1, KISS1R, KITLG, KLF15, KLF6, KLF9, KLHL13, KLHL14, KLHL2, KLRF1, KMT5B, KNOP1, KRT80, L1CAM, LAD1, LAMB3, LAMC2, LCN2, LDHA, LDLRAD4, LEF1, LEMD1, LGALS3BP, LGALS8, LIFR, LIMS1, LIN7B, LIPA, LIPG, LIX1, LLGL2, LMBR1, LMCD1, LMLN, LMO3, LMO7, LONRF1, LONRF2, LOX, LOXL4, LPCAT2, LPIN1, LRATD1, LRCH1, LRIG1, LRPPRC, LRRC17, LRRFIP1, LRRN4, LRRTM4, LURAP1L, LYPD1, MACF1, MAL, MALL, MAMDC2, MAML2, MANBA, MAOA, MAP1LC3C, MAP3K14, MAP7, MAP7D2, MAPRE3, MAT2A, MATR3, MBOAT2, MBP, MCAM, MCM9, MCU, MED28, MEGF6, MEOX1, MEOX2, MERTK, METAP1D, METTL13, MFHAS1, MFSD2A, MFSD6, MGAT4A, MICA, MID2, MISP, MKLN1, MME, MOAP1, MON2, MPP3, MPPED2, MPZL2, MR1, MREG, MRFAP1, MRPL41, MRPS6, MT1E, MT1G, MT1H, MT1HL1, MT1X, MT2A, MTCL1, MTHFD1L, MTMR10, MTMR11, MTNAP1, MTRFR, MUC1, MVP, MXD1, MXD4, MYH10, MYL9, MYO5B, MYORG, NAA15, NAAA, NANOG, NAP1L5, NAPG, NAT14, NBN, NCOA1, NDRG1, NDRG4, NECAP1, NEDD4, NEDD9, NEK6, NET1, NEURL1B, NEURL3, NFIA, NFIB, NFKBIA, NFKBIZ, NIBAN1, NIBAN2, NID2, NIPAL3, NMRK1, NOB1, NOL3, NOL4L, NOS1AP, NOTCH2, NPHP3, NR3C2, NRCAM, NRG1, NRN1, NT5DC3, NT5E, NTAQ1, NTF3, NUCB2, NUDT16, NXPH2, OCA2, ODAD2, OGFRL1, OLFML1, ONECUT2, OSBPL10, OSBPL11, OSGIN2, OSTF1, OTULINL, OXCT2, P3H2, P4HA1, P4HA2, PAG1, PAK2, PAPLN, PAQR8, PARVA, PAX8, PC, PCCA, PCDH10, PCDH7, PCDHB10, PCDHB8, PCSK6, PDE4DIP, PDE8B, PDGFA, PDHA1, PDK1, PDK4, PDLIM1, PDLIM3, PDLIM5, PDZD2, PDZK1, PDZK1IP1, PEMT, PER1, PEX11A, PFKFB4, PGF, PGK1, PHACTR3, PHLDA1, PHLDA2, PHLPP2, PI3, PICALM, PIK3R1, PIK3R3, PIP5K1B, PIPOX, PITPNM3, PITX1, PKP2, PLA2G7, PLAC8, PLCB4, PLCE1, PLEKHA2, PLK2, PLOD1, PLOD2, PLPP3, PLXNA4, PNMA2, PNMT, POFUT4, PON2, POPDC1, POR, POU5F1B, PPA1, PPFIBP2, PPL, PPP1CB, PPP1R14C, PPP1R1B, PPP2CB, PPP3CA, PPP4R3A, PPTC7, PRAG1, PREX2, PRICKLE1, PRICKLE2, PRKAB2, PRKAG2, PRKCA, PRKX, PROM1, PROS1, PRR15, PRR15L, PRR16, PRSS23, PRXL2A, PTCH1, PTGS1, PTPN14, PTPRJ, PTPRM, PWWP3B, PXYLP1, PYGL, QSOX1, RAB11FIP1, RABGAP1L, RAI2, RAMP1, RAP1GAP, RAPH1, RARA, RASD1, RASSF2, RASSF4, RBM47, RBM8A, RBP1, RBP2, RBPMS, RCAN2, RD3, REEP1, RELN, RERG, RETSAT, RFFL, RGS2, RGS3, RHOB, RHOU, RIMKLA, RIMKLB, RIOK3, RIPK4, RIPOR3, RNF14, RNF144B, RORA, RPUSD4, RRAD, RRAS, RSPH3, RSPO3, RTL8C, RTN1, RTN4RL1, RUNDC3B, RWDD2A, S100A4, SAMD5, SAP30, SATB2, SCARA3, SCEL, SCGB1D2, SCGB2A1, SCHIP1, SCIN, SCNN1A, SCRG1, SDC3, SEC14L2, SECTM1, SEL1L, SELENOS, SEMA3B, SEMA3F, SEMA5A, SENP2, SEPTIN11, SERINC3, SERP2, SERPINE2, SERPINF1, SESN3, SETMAR, SFN, SFRP5, SFTA2, SFXN1, SFXN4, SGK1, SGPP2, SH2D6, SH3BP4, SH3GL2, SH3KBP1, SH3RF3, SHISA2, SIN3B, SIPA1L2, SIRPA, SLC16A1, SLC16A6, SLC19A1, SLC22A23, SLC22A4, SLC22A5, SLC25A4, SLC26A9, SLC27A3, SLC35B3, SLC35F1, SLC35G2, SLC38A11, SLC39A11, SLC39A14, SLC39A8, SLC3A1, SLC3A2, SLC46A3, SLC4A7, SLC5A3, SLC6A12, SLC6A16, SLC6A19, SLC6A3, SLC6A6, SLC7A5, SLC8A1, SLCO2A1, SLCO4A1, SLIT2, SLPI, SMAD3, SMAD6, SMAD9, SMARCA1, SMPD1, SMR3A, SMR3B, SNAP91, SOBP, SOCS1, SOCS3, SORBS2, SORD, SOS2, SOX13, SOX4, SOX9, SPATA17, SPIDR, SPINK13, SPOCK1, SPP1, SPTLC2, SRGAP3, SSBP2, SSR1, SSR3, SSX1, SSX2, SSX3, ST3GAL4, ST3GAL6, ST6GAL1, ST6GALNAC2, STAC, STAC2, STC1, STK39, STMN3, STON1, STX3, STXBP6, SUCO, SULT1C2, SULT1E1, SUSD4, SUSD5, SUSD6, SV2A, SVIL, SYK, SYNDIG1, SYNJ1, SYNJ2, SYT13, SYTL2, SYTL3, TACC2, TAP2, TBC1D16, TBC1D4, TBC1D8, TCEAL1, TCEAL3, TCEAL4, TCF19, TCF3, TCOF1, TDRD7, TDRD9, TEDDM1, TENM2, TENT5B, TFCP2L1, TFPI2, TFRC, TGFBI, TGFBR2, TGIF1, THADA, THBS1, THRB, TIPARP, TLE4, TM2D2, TM6SF1, TM7SF3, TMCC3, TMCO1, TMEFF2, TMEM129, TMEM204, TMEM255A, TMEM37, TMEM45A, TMEM45B, TMEM47, TMEM51, TMEM61, TMEM63C, TMEM87B, TMEM9B, TMOD3, TMT1A, TMX4, TNC, TNFAIP2, TNFAIP3, TNFRSF10D, TNFRSF11B, TNFRSF19, TNNC1, TNS3, TOE1, TOX, TOX3, TPK1, TPM2, TPPP, TRIB1, TRIL, TRIM45, TRIM48, TRNP1, TRPC1, TRPC3, TSC22D1, TSC22D3, TSEN2, TSPAN6, TSPYL2, TTC28, TTC39C, TTC8, TUBA3C, TUBA3D, TUBAL3, TXK, TXNDC15, TXNDC17, TXNIP, UBASH3B, UBE2F, UBE3D, UGT3A1, UNC5B, UNC5C, UNC93A, UPRT, USP15, USP2, USP22, USP31, USP47, VARS2, VASH2, VCAN, VCF1, VCL, VDR, VLDLR, WDR33, WDR4, WDR47, WDR5B, WDR7, WDR72, WEE1, WIF1, WIPI1, WT1, WWC1, WWOX, WWTR1, XK, YPEL5, YWHAE, ZBED2, ZBTB44, ZBTB7C, ZCCHC24, ZFHX3, ZFP36, ZFP36L2, ZHX3, ZIC2, ZMIZ1, ZMYND8, ZNF189, ZNF207, ZNF277, ZNF280C, ZNF395, ZNF423, ZNF488, ZNF585A, ZNF618, ZNF638, ZNF652, ZNF703, ZNF738, ZNRF1, ZNRF3
Column: pone.0030840.s004.xls-Sheet1-Unnamed_1
Caption: were significantly regulated by progesterone in the IKPRAB-36 cell line (1029 up-regulated, 587 down-regulated, **Table S4**)  List of significantly MPA regulated genes in the IKPRAB-36 endometrial cancer cell line. List of significantly MPA regulated genes in the Ishikawa IKPRAB-36 cell line (n = 3). Negative values indicate down regulation by MPA, positive values indicate up regulation by MPA. A fold chance of +/−1.25 was used as a cutoff point and the delta value was 0.53, which resembles p<0.05.(XLS)  Click here for additional data file

Genes (5): CXCL14, DKK1, DKK4, PEG10, WIF1
Column: pone.0030840.s001.xls-Tabel-Table_S1_Primers_of_genes_of_interest_used_for_RT-PCR_in_endometrial_carcinoma_samples
Caption: identified genes, primers were ordered and tested (a list of primers is included in **Table S1**)  Primers of genes of interest used for RT-PCR in endometrial carcinoma samples. List of used primers for the q-PCR experiments.(XLS)  Click here for additional data file

Paper: PMC3266274
